Source: Rummagene, which extracts columns of genes from supplementary tables. Genes are given as human symbols even where the study used another organism, and not in the table's order.

Genes (7): AQP3 AQP8 AQP1 AQP5 AQP10 AQP7 AQP9
Column: genes-16-00804.nxml-Table_3-Unnamed_0

Paper: PMC12294493
